Gene lists read by software from the paper's tables and supplementary files (Rummagene). Names were converted to human gene symbols, whatever the organism studied; row order is not kept.

Genes (11): LSS TM7SF2 HSD17B7 TECR DHCR7 DHCR24 EBP NSDHL SC5D CYP51A1 HSD17B12
Column: 41540_2019_Article_87.nxml--Gene_symbol
Caption: KO option of Metabolizer in a different cancer type, gastric cancer patients (STAD). Table **5**  Probabilities of STAD metabolic profiles being identified as normal cell metabolic profile after the KO of the geneDPYSUPB1GARTATICPAICSSLC27A5BAATHSD17B12TECRALDH5A1ABAT

Paper: PMC6397295
